Source: Rummagene, which extracts columns of genes from supplementary tables. Genes are given as human symbols even where the study used another organism, and not in the table's order.

Genes (23): CCR1 CCL20 CCL16 CCL26 CCR5 CCL3 IL7 C5 CCL22 CCL8 CCL5 AIMP1 CCL17 CCL7 CCL23 IL1RN CCL1 CCR6 CCL24 CCL13 CCR2 CCR3 CCL4
Column: 41598_2020_77990_MOESM1_ESM.docx-0-A2
Caption: pA2 with the peptides for 2 h prior to infection or treated with peptides (**1**)  Supplementary Information

Genes (22): CXCL13 CSF1 CX3CL1 CCR6 CXCL12 CXCL6 CXCL9 CXCL3 CCR2 CCR5 CCR8 CXCL5 CCR3 CXCL10 CD40LG CXCL1 CXCL11 CSF2 CXCL2 CXCR1 CSF3 CXCR2
Column: 41598_2020_77990_MOESM1_ESM.docx-0-A2_2
Caption: pA2 with the peptides for 2 h prior to infection or treated with peptides (**1**)  Supplementary Information

Genes (20): IL21 IL17A IL27 IL15 IL1R1 IL17C IL5 IL10RB CXCL8 IL17F CXCR2 IL1A IL1B IL13 IL10RA IFNA2 IL16 IL3 FASLG IL5RA
Column: 41598_2020_77990_MOESM1_ESM.docx-0-A2_4
Caption: pA2 with the peptides for 2 h prior to infection or treated with peptides (**1**)  Supplementary Information

Genes (20): IL9R IL9 HPRT1 TNFSF13B LTA GAPDH IL5RA LTB TNFRSF11B SPP1 TNFSF4 TNFSF13 NAMPT TNFSF10 RPLP0 TNF TNFSF11 OSM B2M CXCL8
Column: 41598_2020_77990_MOESM1_ESM.docx-0-A2_6
Caption: pA2 with the peptides for 2 h prior to infection or treated with peptides (**1**)  Supplementary Information

Genes (18): CCL13 CCR3 CCL5 CCL2 CX3CR1 CXCL9 CCL8 CXCR2 CCL3 CCL23 CCL22 CCR6 FASLG CCL7 CCL16 CXCR1 CCR2 CCR5
Column: 41598_2020_77990_MOESM1_ESM.docx-1-A2
Caption: pA2 with the peptides for 2 h prior to infection or treated with peptides (**1**)  Supplementary Information

Genes (17): IL3 IFNA2 IL17C CXCL10 TNFSF13 LTA CXCL11 TNFSF11 CX3CL1 IL13 IL9R CXCL6 IL21 IL9 IL33 IL17A GAPDH
Column: 41598_2020_77990_MOESM1_ESM.docx-1-A2_2
Caption: pA2 with the peptides for 2 h prior to infection or treated with peptides (**1**)  Supplementary Information

Paper: PMC7722873
